Paper: PMC10113364
Gene lists read by software from the paper's tables and supplementary files (Rummagene). Names were converted to human gene symbols, whatever the organism studied; row order is not kept.

Column: 41392_2023_1364_MOESM1_ESM.docx-0-Primer
Caption: a novel VNP delivery system expressing anti-TNF-α nanobody (VNPαTNF-α) (Fig. 1a and Supplementary Fig. **S1a–g**)  supporting information (clean)-7742R1
Genes (19): LAG3 KLRG1 GZMA TNFRSF1A TCF7 GZMB TIGIT HAVCR2 CD80 IL2 CD274 CTLA4 IL7R TNFRSF1B PRF1 GZMK CCR7 CD86 CX3CR1
